Paper: PMC6018414
Source: Rummagene, which extracts columns of genes from supplementary tables. Genes are given as human symbols even where the study used another organism, and not in the table's order.

Column: fgene-09-00220.nxml--Candidate_gene
Caption: Table **3**  Tag SNPs and Candidate genes for feeding behavior and feed efficiency traitsPRLMRS2NRSN1DCDC2EFNB2GNASLRFN5MEGF11FSCBMSH6PLCB1NCR2APOBEC2ENSSSCG00000001612TREM1MDFIDZIP3ADAM12FBXO33
Genes (18): MSH6 MDFI MRS2 PLCB1 APOBEC2 FBXO33 DCDC2 TREM1 NCR2 NRSN1 LRFN5 PRL DZIP3 GNAS FSCB MEGF11 EFNB2 ADAM12
